Paper: PMC8896304
Source: Rummagene, which extracts columns of genes from supplementary tables. Genes are given as human symbols even where the study used another organism, and not in the table's order.

Column: 13059_2022_2640_MOESM2_ESM.xlsx-Table_S2-gene_name
Caption: With this method, we identify 85**2**  Additional file 2: Table S1. Results from Allele-Specific Expression (ASE) analysis of RNA-seq data for 96 neuroblastoma samples from TARGET. Table S2. Number of significant (FDR ≤ 0.1 or 10%) and testable (i.e., at least 1 heterozygous site with ≥ 10 reads) samples for neuroblastoma tumors, adrenal gland, and whole-blood tissues for all significant ASE genes. Genes were considered to have neuroblastoma-specific ASE if they met these criteria; a) testable in ≥ 10 neuroblastoma and normal (i.e., adrenal-gland and whole-blood) samples and b) significant in ≥3 neuroblastoma and significant ≤ 1 normal sample. The prefix “r.” indicates the number of samples showing significant ASE and “N.” indicates the number of samples testable for ASE. Table S3. Top 20 Gene Ontology (Biological processes) categories enriched for 1,043 NB-ASE genes. Table S4. SCNA scores for 96 neuroblastoma patient samples. Table S5. Spearman’s correlation between ASE (aRNA) for 1,043 NB-ASE genes and SCNA score for overlapping genomic segments. Table S6. Table of high-impact somatic mutations mapping to NB-ASE genes detected using exome-seq data using Variant Effect Predictor (VEP) in 96 neuroblastoma tumors. Table S7. Spearman’s correlation between ASE (aRNA) and mean promoter methylation for 1,043 NB-ASE genes. Table S8. Spearman’s correlation between ASE (aRNA) and gene expression (z-score normalized Fragments per Kilobase Per Million mapped) for 1,043 NB-ASE genes
Genes (975): ZFYVE26 TRAF7 TTLL5 DCP1A PRODH ZNF350 CACNA1B AP2A1 MAZ PIM3 JPH4 DSE AKT1 KMT5C MICAL1 PLCD3 DIP2C ADGRL1 CEP57 SRP14 VCF1 USP33 TFAP2B SSBP4 SNPH GATA2 RECQL4 GPBP1L1 NDUFC2-KCTD14 GLRX5 TIMELESS SNX15 MUTYH HNRNPUL2 TBX2 AP3D1 AQP11 BEND5 MIPEP JKAMP GPN2 PTS ZNF740 SLC25A10 ALDH4A1 CELSR2 ZNF239 HIKESHI TIA1 ABHD14A GLG1 KLHL36 SRPRA TEX2 CDAN1 PDE2A PRDM2 NCAPG CDC42BPB CDKN2A ZNF414 LMNB2 PLEKHH1 TRIM65 FXYD5 PDCD6IP ATG4B NFATC2 ZNF778 SRP68 PDE9A RAB40B ARHGEF4 SETMAR KIAA0408 TMEM25 ZNF74 APC2 CLSTN1 FKBP4 NOC2L DBF4B SLC35G2 ARHGEF28 GSTZ1 ZC3H14 KCNAB2 AMPD2 SACM1L UCHL1 KIF26A KMT2D FOXK2 CNTRL SLC38A10 NUP85 PLXNA1 DPH2 GIT2 CHUK MICAL2 DDAH1 MINK1 EBNA1BP2 PIGP NSD2 IGF1R UBALD1 MRPL27 NDUFB7 MON1A EHBP1L1 FUZ ASB6 RAD54L2 DBN1 DDIAS EGLN3 DNTTIP2 POLR1G FOCAD BSN PPP1R12C RPUSD4 FUS MORN4 FAM168A KLHL42 PTPRS LTBP4 CDR2L ECI2 DNM1 EIF1AD KHNYN TECPR2 CRYAB IST1 TEPSIN KIF1A ADAMTS10 SPIRE2 KIF15 HMBS YY1 CYP2C8 MPP3 IFI27L1 CUEDC1 INPPL1 MKNK2 DICER1 PLEKHM2 NGRN AFAP1 NASP KDM4C ADCK5 DBR1 PGD SIN3B AFMID POMT2 PSMB6 TOP1 ATXN2L ZBTB48 TMC8 TANC2 CCDC90B PELP1 ARMC5 GSTP1 DENND6B MKRN2 VPS9D1 ENKD1 VPS11 PANK4 PABPC4 TATDN2 MBTPS1 CCDC17 TLNRD1 RBM5 TSPOAP1 DYNC1H1 CCDC82 CCDC124 RAB6B DMAC1 AHNAK2 ICE1 ANKRD52 NPHP4 NDOR1 PBRM1 SLC38A12 BUD13 MAST1 CHGA TRAPPC4 PNPLA6 DNAJC11 DPYSL2 RUNX1 LPCAT4 WFS1 TENM2 KIAA0753 CMSS1 SUN1 TRIL SLC45A1 NRDE2 SENP5 NDUFC2 ZC3H4 FASN PDLIM4 ITGB3BP CRAMP1 SLC20A1 ZNF445 MAPK8IP2 EIF3B ROGDI HEXIM1 MAD2L2 SLC37A4 TNRC18 RPAIN NUP214 PTDSS2 ARHGEF10L HDLBP CSF1 UBR4 ADAMTS13 RASGRP2 SPHK2 TRIM28 FNBP1L LTO1 FBXO5 SPEG TCIRG1 GPC1 NEURL1 SLC39A7 SETD2 HNRNPL AGAP2 SERPINA5 SCRN2 ACE SPPL2B PNPLA2 RNF115 DTYMK MRPL20 RTN1 ME3 POMGNT2 SH3BP2 TIMM44 PSMC3IP ZNF219 MRPL37 AKAP1 SALL2 ZNF662 SF3A2 PDLIM2 HPCAL4 ZPR1 SCNN1D NAT9 GRIN3B FREM1 CCDC183 USP28 PKD1 PPP4R3A LYSMD4 MAP3K10 ACAD8 BTBD2 IRF2BPL TOP2B PXDN POLR3H CEP164 PCLO CEP85 HINFP ARHGAP32 PDIK1L CWF19L2 EML5 FLNC C3orf38 DDX24 BRD10 RABGGTA TTC7B CD2BP2 RDH14 GINS2 SAFB RPL22 SCAF1 CEP250 B4GALNT1 UBE2O ZSCAN18 DEAF1 CSRNP1 ATP13A2 MIB2 FOXJ3 CNNM2 USP24 WDR6 PTGER3 FBXO2 CASKIN1 FBXL16 PFKL ALG8 FAM135B VRK1 KLC1 NT5C CAMSAP3 AXIN2 CFAP157 ZBTB17 EEFSEC STARD3 PRR12 ZNHIT3 CHPF ERCC6 CDHR1 EXOSC10 ELOA XPC ISYNA1 PINK1 DNAJC6 INTS11 C19orf53 DCAF10 CDT1 SETD3 ARID4A PREPL TBC1D17 TSEN54 QTGAL MRPL21 SMYD2 ABCD4 ZNF404 EPB41 REP15 GPS2 SGTA WDR25 PDXK ZNF536 THUMPD3 KDM4B ARID1B ZNF133 ZKSCAN7 PPP2R2C SNAPC4 USF2 ERCC1 UAP1L1 IDUA RNF123 GRIK4 FCHO1 PCDHGA9 SCRIB PPP1R12A ZNF451 TNFRSF25 SLC8A2 SLC18A1 TAC1 TNS2 MPDZ CCDC71 ATP13A1 GCDH TDP1 RPS6 PHF2 EXD2 IP6K2 ZNF606 ZGPAT CHTF18 ACY1 WDR20 ACAT2 USP36 WDR86 SCMH1 NELFA C20orf96 TMEM175 CDK18 ZNF135 SNX16 UNC13D ECI1 NYAP1 SETD9 CERS5 NT5DC2 NEURL4 NKIRAS1 ZNF593 COG1 GPR78 ZNF502 RUVBL1 PLXNB1 TENM4 SH3BP1 ATM DYNC2I2 C2CD3 ANKRD49 DRD2 RCCD1 KCNH8 MTFR1L BMP8B MOAP1 RAB38 HID1 LPIN1 RLF SPNS2 COL4A1 C2CD2L TMEM86B ZER1 FBXO46 TUBB4A MXI1 DACT1 MLX ATG9B R3HCC1L DAB1 DPAGT1 THY1 CDON LRRFIP2 TAF10 ABCA5 TSPYL5 PGM2L1 ANXA6 SMAD2 NUP188 UBE2Z CASP9 PATJ NCAM1 STK25 SNX8 THAP4 MSI2 DCHS1 RGS12 THAP3 TSPYL4 PKN1 ASTN2 SPTBN2 MVD BTBD6 CSRP1 GORASP1 FTSJ3 UBE4B DNTTIP1 NADK CCDC51 ILF3 PPP6R1 EML1 MEGF8 NPLOC4 ADGRB2 SREBF1 ACVR2B CCDC180 CENATAC RNFT2 ARRDC1 KLHL17 HMG20B RNF126 CLIP4 PTPRH ZFHX4 LMTK1 JAG2 BICRA CNTROB ASB16 EPN1 TRNAU1AP ABCC8 SNX18 KIF18B SLC1A5 PPFIA3 IL11RA CALCOCO1 CLIP2 MIER2 FDXACB1 TMEM132A CAPN15 SMUG1 ANKRD16 HOXD9 SLC3A2 EXO5 ARHGEF40 PTPN21 IPO9 ZBTB49 PRRT3 HYOU1 C11orf71 MYBBP1A HSPA4 PTPN23 MOK SLC36A4 THOP1 PPP1R9B CHD5 TH HIPK2 FBF1 OMA1 PUS3 GLB1L2 PPA2 GALNS ZNF584 EAF1 FANCD2 OBSL1 ZNF839 TSPYL1 VILL CINP ARAP1 NOP14 PIGQ SIAE PIN1 CENPS-CORT FADS3 ZNF554 TPPP NRDC ZFP1 SLC25A46 RNF26 COCH CNRIP1 NUMBL MTA1 DALRD3 FAAP20 ZNF512B HSF1 TFR2 SNF8 SYNPO KPTN POLD3 QDPR ALG9 PLEKHG2 SCN3B CDCA4 PSMD3 AKAP6 PCNX4 PHF14 RERE PPP1R13B MED24 SYNE2 ZNF410 USP42 BRF1 CHAF1A SBF1 DTNB ARPC4-TTLL3 HSP90AA1 GPR153 USP19 HIC1 TUSC1 DLAT CYB5R2 PIH1D1 NLRX1 RAF1 TMEM63A TASOR HYI SARDH ARHGAP27 MAST2 ACAP3 KIF1B NCKAP5L ACYP1 FDXR NAB2 BACE1 NOL10 ZZEF1 LRRC4B MPND SYNJ1 CLASP2 ABCA3 MELTF ZNF598 TSC2 MYO19 MZF1 DAP LHPP OBSCN ALAS1 MEIS1 MAP4K4 SLC3A1 SLC30A9 RALGDS SMG6 BBS5 CDK3 FAM161B PCGF1 ITSN1 CDK5RAP2 AP5Z1 INPP5E EEIG1 SLC5A6 LCORL RFC1 PCDHB5 ZC3H18 PSMD8 DRC4 FUT8 NEFM ADGRV1 SSU72 DNAH1 APLP2 TBX3 TTLL3 SNRPC ATG9A SPAG9 PLEKHG5 ARFRP1 LSM14A RPAP2 WAPL STPG1 DCXR MAP7D1 HAAO UBE2V1 RAPGEF3 PIP5K1C ACHE RECQL5 PRXL2B OPRL1 CCDC127 MAP7 JAGN1 IFT46 FBXO42 SLIT2 ZNF595 BAHCC1 MYCBPAP NGFR GRK4 SP2 ATAT1 DPP7 HECTD3 STRADA CAND2 DAB2IP DMAC2L SCFD1 TECTA P3H4 EXOC7 PRDM10 DBNDD1 RPS6KL1 PIAS4 DNAJA4 ZFYVE21 PRPF31 LTBP3 CHD3 CCDC34 LIME1 DHDDS OGFOD3 DPP9 MED17 MEAF6 NARS2 AFDN SLC4A3 SGSM2 ZFYVE1 PANX1 REX1BD SPOUT1 OGDHL PER3 EVPL DDOST VWA5A SNAP91 GIMAP8 PHLDB1 PRRC2B NUMA1 FANCI SZT2 NDUFS7 HES4 OSBPL7 DEF8 TUBB3 FAAP100 ANKS6 PPL RHOBTB3 ASPSCR1 TECPR1 TRAIP GPS1 RFNG KIAA0319L CASZ1 CZIB FAM222A XRCC3 PCDHGA11 TRIM58 GALNT8 PPP1R16A ZNF518B SF3B2 KIF5A FXR2 DVL1 ABHD14A-ACY1 MCF2L HSD17B1 GALT DDX5 ZNF44 CADM1 CAMTA1 LRP3 MAP6 PRKAR2B TRPT1 SAMD11 NCAPD3 PLXNA2 SATB1 CIMAP1B CELF3 KIFC2 BOD1L1 TUBG2 COQ6 PITPNM1 OSBPL9 FOXRED1 BCL11A NUP210 ZNF276 FAM193B MACROD1 ANKRD13D EPCAM CCDC12 FNBP1 SLC75A1 CRMP1 RXRB YME1L1 VPS26B CPZ NPAT CTTN ODF2L ZNF503 RPTOR CLBA1 OGFR SIK3 SARM1 AHSA1 SENP6 DPP6 DOCK7 DMWD NMT1 DBH PACS2 TMEM94 SLC66A1 MINDY3 CCDC174 RNF207 MAPT GOSR2 CLUH MFAP2 RNF112 SPEN KRT19 MMEL1 EIF3F NOP56 GATD3 FBLN2 DUS3L USP4 GNAL ANKRD24 XYLT2 HDHD2 MTNAP1 SH3PXD2A KCNQ2 PHLDB3 CORT TMEM43 HTT AP2A2 OGG1 GAK PDLIM3 ARHGEF12 PCNT BICDL1 PAFAH1B1 RNF213 MTOR CD37 WNK2 PPM1M TMEM223 ZNF202 OSBPL10 TRABD ZBTB40 WRAP73 NRXN2 ZNF696 MTMR4 RPSA RIMBP2 RIMS3 SEMA6B ADSS1 SIRT6 JAKMIP3 FKRP TAF1D ACADM BEGAIN ASB13 HNRNPK CEP170B NKTR PHOX2B CEP131 RNF157 TMEM218 TRIM45 ZNF568 GMEB2 YLPM1 HGS MLH3 ANAPC2 GALNT16 MYO16 EMC1 MTMR2 DYNC2H1 UNK PEX14 CCNL2 UQCC5 RAB35 POLE AKAP3 CAPN7 PRPH ZNF205 ARHGAP33 HEXA F11R ST6GALNAC6 ERCC2 GPATCH2L SRP19 TGFB1I1 MKI67 EFCAB7 RASSF7 ST3GAL4 ARHGEF1 CHD4 LRRC47 DCAF4 FANCA CFAP68 GNL3 AMOTL1 CHORDC1 ZCCHC14 NFRKB DNHD1 MRPL38 CUL3 NEK9 CPE PPME1 FEZ1 STT3A LAMA5 REXO1 MAN1B1

Column: 13059_2022_2640_MOESM2_ESM.xlsx-Table_S5-gene_name
Genes (873): MAP4K4 PLXNB1 TBC1D17 AMPD2 CCDC71 ZNHIT3 ZBTB17 KIF1B NKIRAS1 ANKRD49 CLIP4 AP5Z1 PRRC2B PDLIM4 KRT19 TUBB4A NCAPG INPP5E ZNF414 HIC1 MUTYH PIH1D1 ANKS6 HPCAL4 NUP188 IDUA DIP2C DRC4 DAB2IP TCIRG1 MRPL37 CDHR1 PNPLA2 IP6K2 BMP8B RNF157 CWF19L2 PTDSS2 ZNF593 CHAF1A ILF3 CNRIP1 SPEN MLH3 HTT RPSA LRRC47 PTGER3 ZNF202 DYNC2I2 ARHGEF4 NDUFS7 ZZEF1 ZNF554 GIMAP8 ERCC1 GPN2 PPFIA3 SMUG1 GATD3 KCNAB2 EMC1 PLXNA1 CCDC12 ATG9A BRD10 UBE2V1 ZBTB49 B4GALNT1 PPL MYO19 SIK3 AHNAK2 NCAPD3 APC2 ANKRD24 LRRC4B BTBD6 FUZ TANC2 APLP2 GATA2 ASB6 EIF3B INTS11 EVPL ZNF662 HECTD3 RAB35 HIKESHI ARHGEF28 HID1 XPC FDXR STK25 FTSJ3 DPYSL2 PPP1R12C EEIG1 RUVBL1 RERE RAPGEF3 ZNF536 SETD9 CCDC174 SPOUT1 PHLDB3 SLC36A4 SCNN1D PDLIM2 HSP90AA1 HSPA4 RHOBTB3 USP28 KIF18B MICAL1 DBF4B SARDH PCGF1 CCDC90B MSI2 SLC37A4 PHOX2B PDIK1L LTBP3 SNAPC4 XYLT2 DHDDS PPP1R13B MACROD1 FADS3 ARID1B TIMELESS WFS1 KMT2D FANCI FANCA C11orf71 ARHGAP27 ZNF445 NYAP1 DICER1 FAM168A C19orf53 KLHL17 TTLL3 TRIM65 FBXO2 OSBPL9 TECPR2 MTFR1L SYNJ1 DAP ZNF606 FOXRED1 SMYD2 MON1A AFMID TNS2 NUP210 SREBF1 P3H4 SH3PXD2A SP2 DCHS1 ZNF44 RNF26 JPH4 VWA5A DPP7 EML1 CUEDC1 OBSL1 DVL1 C20orf96 COG1 ALG8 ZFYVE21 GLRX5 RBM5 CDON RTN1 SYNE2 MIER2 CCDC82 CLSTN1 ANKRD16 MTA1 OMA1 ZFYVE1 YY1 PLEKHM2 PSMD3 ABHD14A-ACY1 DNAJA4 CRYAB MORN4 BICDL1 ST3GAL4 COCH MCF2L CDK5RAP2 SCRIB DNAH1 NFRKB RFC1 SLC3A2 EXO5 WNK2 NPLOC4 MTMR4 WAPL HYOU1 ABCA3 ITSN1 EPCAM SUN1 UNC13D AFDN HAAO MLX TSC2 HINFP HNRNPK KCNH8 SNX18 DCAF10 FLNC MINDY3 SLIT2 DYNC2H1 CASZ1 ZNF503 MAP3K10 LPCAT4 MKRN2 RAB38 USF2 CORT EIF1AD POMT2 CDC42BPB LHPP BACE1 CEP131 ABCC8 AP3D1 HSD17B1 OGFR HDHD2 CASP9 ERCC6 RGS12 SRPRA TENM4 ANKRD52 UQCC5 FBLN2 DSE SNAP91 MMEL1 NAT9 DCP1A TRAPPC4 PIGQ ZNF502 MFAP2 UCHL1 OSBPL10 NEURL1 TMEM43 ZNF568 DDX24 SCN3B STPG1 DBH VILL SZT2 NEK9 DOCK7 USP19 PDE2A FANCD2 SF3B2 AP2A1 CEP164 ZNF350 ATM KIAA0753 TIA1 SALL2 ATP13A2 RECQL5 GCDH PACS2 BEGAIN RIMS3 USP36 HIPK2 SLC1A5 JAGN1 CLUH JAG2 CHD4 DNAJC6 CCDC17 PER3 SETD3 EBNA1BP2 PNPLA6 DMWD GOSR2 HNRNPL RCCD1 FCHO1 ARHGEF1 SPIRE2 BICRA KCNQ2 ARAP1 ZNF133 DALRD3 LPIN1 NUMA1 ARHGEF10L MTMR2 GPS2 TBX3 SCMH1 ACVR2B VPS9D1 DBR1 CNNM2 OGG1 NOC2L PUS3 TNFRSF25 ODF2L SCRN2 TRPT1 AKAP6 PPP1R12A AMOTL1 RPUSD4 ZNF740 JKAMP RASGRP2 SLC45A1 MRPL20 ITGB3BP REXO1 PTPN23 AKAP3 AQP11 MAN1B1 USP42 COL4A1 ZNF584 SIRT6 WDR25 SETD2 MOAP1 CCDC180 MXI1 CCDC127 CADM1 TAF1D CENPS-CORT NRDC MTNAP1 DAB1 RPAIN BTBD2 KDM4C HNRNPUL2 TSEN54 PELP1 ZNF839 ABCA5 HMBS C2CD3 PPM1M CLASP2 LIME1 ABCD4 TRABD TPPP RPL22 CYP2C8 ANXA6 COQ6 SIAE DDOST ZNF410 PKN1 PIN1 R3HCC1L ARID4A DACT1 FREM1 ASPSCR1 EAF1 GSTZ1 ACAT2 ZBTB48 FOXJ3 SLC3A1 ZFP1 NUP85 ZNF276 CDR2L RNF123 ACYP1 THOP1 RPS6 SPAG9 GRK4 AP2A2 DNM1 GIT2 NPHP4 TRIM45 CFAP157 NDUFC2 DNHD1 NGFR GSTP1 CELF3 IFT46 CCDC51 ZER1 SLC25A10 RNF207 NADK BRF1 KIF15 PRKAR2B TMEM132A EHBP1L1 CTTN NCAM1 SLC30A9 EPB41 CEP85 PRDM2 NSD2 IGF1R PANK4 CSRNP1 GMEB2 DPP6 CHD5 FDXACB1 C2CD2L TSPOAP1 MED24 PGD GPR78 FBF1 TUSC1 DDX5 SLC75A1 XRCC3 TNRC18 EIF3F LSM14A CHUK ATP13A1 YME1L1 PLEKHG2 PHF2 NRDE2 GPATCH2L PIAS4 SNPH HEXA GLG1 CFAP68 ZNF518B ZPR1 THY1 SPPL2B SH3BP1 DPH2 GORASP1 CPE PATJ SMG6 CELSR2 MAP7D1 CCDC34 RALGDS RFNG SBF1 MOK NEFM CINP PHF14 EXOC7 PTPRS PEX14 PIP5K1C RNF213 PRXL2B TEPSIN ZNF404 OSBPL7 SGTA ASB16 RNF126 TFR2 ARHGAP33 BBS5 TMEM25 AXIN2 ADSS1 CNTRL MED17 WRAP73 ELOA CDKN2A ZBTB40 NARS2 FOXK2 RABGGTA ARPC4-TTLL3 GLB1L2 ACY1 FAAP100 ASB13 GRIK4 BSN KDM4B NDOR1 TRAIP TSPYL4 SPEG OGDHL UBE2O UBE2Z TMEM175 PRPF31 FBXO42 NKTR ACADM RPTOR NEURL4 IFI27L1 HES4 PANX1 FOCAD OBSCN PTPN21 MAD2L2 NOP14 ADCK5 ZC3H18 TMEM94 DEAF1 EPN1 KHNYN SLC8A2 DDAH1 PIM3 STT3A NELFA FAM161B PSMD8 MAP6 WDR86 CEP57 ARHGEF12 GPC1 PPP4R3A PINK1 FASN DBNDD1 PGM2L1 FXYD5 ANKRD13D IRF2BPL ZC3H4 KIAA0319L PDCD6IP DCAF4 JAKMIP3 ASTN2 SATB1 PRDM10 RPS6KL1 CDT1 CNTROB TMEM86B RECQL4 PREPL FBXO5 PCNT CDCA4 PSMC3IP ZNF778 DCXR SNF8 CUL3 MRPL21 RPAP2 PFKL NMT1 PPP6R1 MRPL38 HYI CHGA TUBG2 CAND2 NCKAP5L CHD3 TECPR1 MPND AFAP1 PLEKHG5 NGRN LCORL ARHGAP32 PCLO ME3 VCF1 SLC35G2 ZNF512B UNK STARD3 FAAP20 TATDN2 PITPNM1 ERCC2 LMNB2 VPS26B TEX2 WDR20 KIF1A GNL3 SPNS2 TSPYL1 ADAMTS13 CHTF18 MAST2 DTNB DMAC1 MAP7 RIMBP2 POLR1G CSF1 SMAD2 ECI2 POMGNT2 GALNT16 THAP3 SNX15 POLE CEP250 PTPRH PIGP GNAL MEAF6 SLC38A12 WDR6 THUMPD3 PLEKHH1 CZIB SLC38A10 RAD54L2 PXDN ALAS1 C3orf38 SNRPC SLC20A1 ZCCHC14 MICAL2 KLHL36 CENATAC GALT LMTK1 OGFOD3 MRPL27 MAPT INPPL1 DNAJC11 ANAPC2 DDIAS SLC4A3 MYCBPAP CAPN7 KIF26A MAST1 SLC5A6 PRRT3 VPS11 PPP2R2C TH ACE CCDC183 MIB2 EFCAB7 CACNA1B FXR2 CHPF LYSMD4 MPP3 PRPH NASP KMT5C SRP19 SCAF1 ZKSCAN7 DRD2 KIAA0408 CEP170B DMAC2L ATG4B EXD2 DPAGT1 SENP5 ZC3H14 ALG9 TECTA NRXN2 CPZ KPTN ADAMTS10 SETMAR MPDZ HSF1 NT5C CLIP2 MEIS1 EML5 ALDH4A1 GALNT8 SACM1L NPAT DBN1 BOD1L1 CMSS1 TMC8 NAB2 MINK1 LTBP4 SENP6 CDK3 TRNAU1AP DEF8 SCFD1 THAP4 EXOSC10 PBRM1 KLHL42 BAHCC1 GALNS RNFT2 NUP214 HEXIM1 GINS2 GPS1 ACAD8 RAF1 SGSM2 ACHE IL11RA DLAT UBE4B CRAMP1 PPME1 ICE1 CERS5 PDXK BUD13 AKT1 CAMTA1 PSMB6 TMEM223 CDAN1 SERPINA5 NDUFC2-KCTD14 BCL11A MYBBP1A MBTPS1 DENND6B AHSA1 RXRB SH3BP2 PABPC4 NT5DC2 MTOR RASSF7 SPTBN2 USP24 TTC7B LRRFIP2 SLC66A1 SSU72 PPP1R9B NLRX1 TOP2B QDPR ZNF239 LTO1 AKAP1 ISYNA1 PDE9A CD37 PTS CYB5R2 LRP3 USP4 VRK1 GAK MVD BEND5 LAMA5 FNBP1 NOL10 DUS3L MKI67 PRR12 UBR4 MELTF DNTTIP2 ABHD14A ZNF74 PRODH ZFYVE26 KLC1 FUT8 PHLDB1 TTLL5 HDLBP TAF10 CCNL2 ZNF598 FEZ1 ATG9B EGLN3 CAMSAP3 STRADA HGS NDUFB7 TMEM218 TASOR SLC18A1 TDP1 POLD3 RAB40B CRMP1 ADGRB2 PAFAH1B1 SRP68 MKNK2 CLBA1 PLCD3 PCNX4 RLF DYNC1H1 TSPYL5 CALCOCO1 NOP56 USP33 ACAP3 TBX2 GPBP1L1 GPR153 PDLIM3 TIMM44 CHORDC1 SLC39A7 YLPM1

Column: 13059_2022_2640_MOESM2_ESM.xlsx-Table_S6-gene_symbol
Genes (484): ABCD4 PBRM1 GATD3 CSRP1 ARHGAP27 DDOST ZGPAT PPA2 DCP1A DNHD1 CLASP2 DNAJC6 PKN1 TCIRG1 MTMR4 RECQL4 HIPK2 CEP170B ASTN2 COL4A1 KCNH8 SACM1L SNX15 ATG9B IGF1R CRMP1 SARDH ANAPC2 ARHGEF12 ZC3H4 SLC5A6 CCDC124 SETD3 VPS11 CHGA RAPGEF3 HNRNPK FDXR NUMBL ACAT2 SCRIB NOP56 ABCC8 ZNF839 ZCCHC14 RPAIN ARPC4-TTLL3 TMC8 INPPL1 NFATC2 OBSCN KLC1 PINK1 AHNAK2 LAMA5 PER3 GIMAP8 ABCA5 RGS12 NUP210 SLC38A10 PRDM10 ARHGEF4 VPS26B SLC25A10 TTC7B PPP1R9B HEXA CELSR2 TTLL5 PTGER3 DYNC1H1 MIER2 PABPC4 CDK5RAP2 PCGF1 PRRT3 TMEM86B CZIB TRABD PXDN ARID4A MUTYH CNNM2 POMT2 ZZEF1 ZNF502 MAPK8IP2 SPEG GSTP1 OSBPL10 SPEN TANC2 FUS CEP250 BICDL1 MTA1 NT5DC2 STARD3 NDUFC2-KCTD14 PIH1D1 AKAP6 NFRKB ZSCAN18 PREPL APC2 ZNF219 NEURL4 PLXNB1 C2CD3 KIAA0408 KRT19 ZBTB17 PEX14 DYNC2H1 BEND5 ZNF518B TIMM44 CHD4 LPCAT4 MMEL1 NUP214 TIMELESS ARHGAP32 VPS9D1 DBH MON1A PDE2A ARAP1 GRIN3B DNAJC11 TOP1 ANXA6 LHPP RALGDS RPS6 TECPR2 ZNF696 MEAF6 FNBP1 PTPN21 ADSS1 CDC42BPB PACS2 DPYSL2 CHPF FTSJ3 FBXL16 ZNF239 HYOU1 USP36 DENND6B KIAA0319L LCORL NEK9 FASN ISYNA1 ODF2L SBF1 CD37 FANCD2 CDON GRK4 MPDZ FREM1 HID1 SMAD2 ATP13A2 ARHGEF10L KIFC2 CLSTN1 FAM168A SRP14 SLC3A1 POLR3H DNAH1 ARHGEF40 TRAIP MOAP1 HNRNPUL2 MPND ALG9 DICER1 MICAL2 FANCI ZNF451 ARID1B MAST1 ZKSCAN7 WDR25 FBLN2 ZNF606 COG1 PDCD6IP WNK2 DBNDD1 RERE XRCC3 EXOSC10 BRF1 COCH ZC3H18 EPB41 FUT8 CHAF1A MSI2 SLC30A9 DPP6 PSMB6 MINDY3 NCAM1 AP2A2 ILF3 RTN1 RECQL5 RNF213 ANKRD52 KIAA0753 DRC4 ZNF276 CAMTA1 ZFHX4 SLIT2 GLG1 CTTN MBTPS1 CCDC12 ARHGEF28 CAPN15 SLC45A1 ZFP1 PRRC2B TGFB1I1 DDX24 LMTK1 SENP6 EML5 KMT2D HTT RIMBP2 SYNE2 TNRC18 RNF123 TOP2B DOCK7 NCAPG SNX8 ABHD14A UNC13D LRRFIP2 NCAPD3 SPAG9 FOXJ3 SLC38A12 NCKAP5L ZFYVE1 DIP2C HDLBP CHD3 RPTOR USP33 FLNC PLEKHH1 FDXACB1 HDHD2 AP3D1 ATM KIF1A C3orf38 CHUK FOXRED1 ABCA3 NUP188 MINK1 XPC PDE9A POLE SRP68 HIC1 ZFYVE26 SGSM2 VWA5A DACT1 HSP90AA1 RNF126 PTDSS2 TEX2 USP24 SERPINA5 PRPF31 PLXNA1 BTBD2 CLUH CAPN7 GRIK4 CWF19L2 AP2A1 FOCAD MYO16 DBN1 ADAMTS10 SYNJ1 TSPYL4 AFAP1 HIKESHI WFS1 CASZ1 AMOTL1 GALNS PCLO GPC1 USF2 KIF26A OBSL1 CPZ BEGAIN SIN3B MCF2L ADAMTS13 SIK3 DCHS1 CASKIN1 NMT1 SMG6 CLIP4 BOD1L1 PHF2 ACAD8 DBR1 UBR4 RNF207 TDP1 SETD9 CNTRL DMWD NUMA1 TRIM65 CDK3 ZFYVE21 ATG9A PRDM2 MTOR TMEM94 UAP1L1 APLP2 CUEDC1 PDIK1L KCNAB2 NDOR1 RAB6B PITPNM1 SNAP91 KPTN GCDH ZNF135 FANCA PIP5K1C CALCOCO1 RABGGTA PPP1R13B PPP1R12C OGG1 ZNF503 PPL CMSS1 PTPRH DDAH1 MLH3 IRF2BPL ZNF44 NKTR TBC1D17 AXIN2 ASB6 SH3BP1 SLC4A3 SCAF1 EXOC7 TENM2 SCMH1 RAB40B CDHR1 VILL RNF112 CHD5 MPP3 RASSF7 PCDHGA9 CAND2 PCNT USP4 TATDN2 USP28 QDPR RLF PLEKHG5 CPE SZT2 ZNF445 HINFP TSC2 IST1 RPAP2 DSE CDAN1 MOK DCAF4 RFC1 AP5Z1 IFT46 NASP MAST2 JPH4 ZNF568 REXO1 ZNF778 MKNK2 KIF5A RPS6KL1 FAM135B RAD54L2 NEURL1 ERCC6 TMEM132A PDXK MYCBPAP HGS KCNQ2 CEP164 ITSN1 PANX1 HECTD3 SREBF1 SALL2 CUL3 TPPP SPTBN2 ME3 FBF1 SETMAR EFCAB7 MKI67 OGDHL MORN4 DNM1 TUBB3 MYBBP1A SLC18A1 CCDC183 ZNF350 PPP4R3A WRAP73 CLIP2 POMGNT2 SNAPC4 YME1L1 NPAT BRD10 ZNF74 NPLOC4 OSBPL9 DRD2 ZBTB40 PANK4 CCDC51 MRPL21 ZNF410 FNBP1L PCDHB5 NRXN2 ATG4B SNF8 EHBP1L1 PCDHGA11 EML1 PPP6R1 FBXO42 KDM4C PSMD3 MAP7 MTMR2 SCNN1D CAMSAP3 AKAP3

Column: 13059_2022_2640_MOESM2_ESM.xlsx-Table_S7-gene_name
Genes (973): ZNF44 MTA1 ABCA3 UBR4 FUT8 ABCC8 MEGF8 TBX3 TRIL SSBP4 ODF2L SATB1 MICAL2 ARHGEF40 MLH3 PTS PIGQ SLC45A1 NGFR ANKRD24 RECQL4 COQ6 MOK CRYAB IRF2BPL CLIP2 CLASP2 XYLT2 NOP56 MAPK8IP2 SPHK2 MAN1B1 ZNF410 UBALD1 RAB40B AMOTL1 TANC2 IFT46 SH3PXD2A ABCA5 CAMTA1 ZNF276 LRP3 PELP1 TECTA ECI2 POLR3H ZZEF1 CUEDC1 PLXNA1 RFC1 FDXR EEIG1 PKD1 DDOST TMEM43 EML1 DNM1 ASB6 SCMH1 FAM135B CAND2 RLF CEP131 EIF1AD TMEM86B ZNF536 MEIS1 PDXK FTSJ3 SGTA ARRDC1 MVD SIRT6 FOXK2 USP4 CASZ1 HDHD2 VWA5A PIP5K1C MAP7 NFRKB PTPN21 USP42 HSD17B1 BOD1L1 IL11RA SZT2 AXIN2 CAMSAP3 CTTN AQP11 CHPF TSPYL4 AHSA1 DNAJC6 YME1L1 KCNH8 TRIM65 DPH2 PIM3 BUD13 SNRPC TPPP RALGDS LSM14A TSPYL1 ACY1 PIH1D1 PFKL SLC75A1 PGD FBXO5 DYNC1H1 CSRP1 LRRC4B CDCA4 SPIRE2 MSI2 PIAS4 HOXD9 ST6GALNAC6 OSBPL7 NPLOC4 LIME1 CPZ SPOUT1 MTOR PHLDB1 CCDC17 HSPA4 DPP6 JAGN1 MICAL1 WDR6 PLEKHG5 RHOBTB3 TTLL3 DTYMK ZNF778 SLC20A1 DHDDS TENM4 OSBPL9 SLIT2 FDXACB1 GPC1 PPM1M MXI1 PPP1R12A HECTD3 FBXL16 PNPLA2 ARHGEF1 DLAT RIMBP2 VPS26B NOC2L ANKRD49 ZC3H18 CEP164 PATJ RNF213 ADGRV1 NPHP4 ATAT1 VPS11 C11orf71 RXRB NRXN2 PRXL2B DBH PRDM2 SIN3B PTPRS SLC37A4 EPN1 C2CD3 HIKESHI TDP1 RPL22 CCDC12 PPL MORN4 EEFSEC GPR153 PCGF1 CDK5RAP2 LRRC47 RDH14 FREM1 NUMBL ASPSCR1 TTC7B MLX PHF2 UBE2O NCAPD3 CCDC90B SRP14 FOXRED1 SCAF1 DNHD1 TBC1D17 DMAC2L PDLIM3 VPS9D1 GMEB2 RNF26 DPP7 ATP13A2 ZNF350 NADK CEP85 MELTF NAT9 CAPN15 AP3D1 HYOU1 SENP6 ADCK5 WDR20 EGLN3 NASP MYO19 MRPL21 RIMS3 TRIM58 WNK2 AFAP1 CINP PACS2 AGAP2 STARD3 CFAP68 AP2A2 ARHGEF4 SPNS2 NEFM ZCCHC14 EVPL INPP5E FANCD2 NEURL1 ME3 DNTTIP2 ACE TTLL5 HMBS PHOX2B DNAJA4 SLC1A5 MBTPS1 ARID4A CHAF1A EML5 RAB6B SLC30A9 SPTBN2 RNF126 GRIK4 ZC3H14 SNX18 CYB5R2 TUSC1 PLEKHG2 SPPL2B DTNB SRPRA STT3A THY1 RAF1 AFMID PDE2A MAPT RPUSD4 DNTTIP1 ILF3 TMEM94 VRK1 SYNPO BICDL1 CCNL2 C19orf53 BSN SERPINA5 ABHD14A HIPK2 NDUFC2 NEURL4 DNAJC11 CHD4 TOP2B ADSS1 SMUG1 NDOR1 CLIP4 ACAD8 RABGGTA DOCK7 ATG4B PNPLA6 UAP1L1 SNX8 C2CD2L PUS3 NEK9 PDLIM2 ZNF414 GPN2 FOCAD CALCOCO1 HES4 MAST2 SLC3A2 KIF1B SMYD2 PAFAH1B1 UBE2V1 TFAP2B BEND5 CDK3 BCL11A SPEG AKAP1 ACAP3 NUP210 SALL2 KCNAB2 ISYNA1 LYSMD4 TAC1 GALT NUP214 TIMM44 GSTZ1 KIAA0753 PHF14 SYNJ1 HNRNPL ZNF404 ZFYVE1 TRPT1 KIF15 LMTK1 SMAD2 MRPL38 CDHR1 GATA2 CDK18 KIAA0319L DIP2C ZNF696 MEAF6 BAHCC1 HTT NGRN SLC8A2 PITPNM1 ERCC2 MYO16 THUMPD3 CNRIP1 DPP9 SNX16 AFDN TIA1 DCAF4 BRD10 ZNF662 RPS6 SCRIB DSE PPP1R12C CD2BP2 TAF10 KMT2D GORASP1 NT5DC2 ATG9A FNBP1L PCNT GATD3 POLE PRPF31 TMEM25 GCDH SF3B2 HDLBP ZNF451 MPND PRDM10 ZGPAT DYNC2H1 DALRD3 MACROD1 RUNX1 P3H4 ANXA6 PXDN ZNF239 BTBD2 TUBB4A MED17 CHGA HGS TSPOAP1 ANKRD16 PDIK1L BRF1 TECPR2 RGS12 RFNG SCRN2 LPCAT4 DMWD WAPL ACVR2B MPDZ SETMAR CRAMP1 TRAIP CHUK NMT1 TAF1D MAP3K10 GPS1 ZNF554 FANCA CCDC34 FBXO46 JKAMP TCIRG1 PTGER3 PSMB6 PHLDB3 ATG9B TFR2 NCAPG ZNF205 RUVBL1 LRRFIP2 RAPGEF3 NSD2 PTPRH USP19 DDX24 WRAP73 ARFRP1 TGFB1I1 ENKD1 FBF1 MTMR4 FASN F11R TBX2 SLC4A3 C3orf38 FANCI CCDC183 NDUFS7 SLC39A7 MRPL20 IP6K2 CORT INTS11 EHBP1L1 ZNF593 ST3GAL4 SETD3 ZNF584 ZNF740 ARHGEF10L RAD54L2 FAAP100 CZIB CCDC124 CASP9 ZSCAN18 DMAC1 AKT1 ZNF518B ZNF74 FUZ ARID1B CLUH EIF3F COCH PREPL CCDC180 PRRC2B PRPH MINK1 RTN1 CNTRL MYCBPAP DACT1 POLR1G PCNX4 SF3A2 HINFP ZNF512B ZNF502 FKBP4 DYNC2I2 YY1 THAP4 SETD9 KLHL36 WDR86 POMT2 CHORDC1 TIMELESS MRPL37 MIER2 MCF2L FAAP20 DAB1 SETD2 PSMD8 ZNF133 SRP19 CCDC127 ADAMTS13 NELFA NCKAP5L CDKN2A TRABD SENP5 SMG6 PPP1R9B DRC4 SLC36A4 PBRM1 CWF19L2 UCHL1 TEX2 ARHGAP33 GSTP1 DBN1 CACNA1B BTBD6 GRK4 CMSS1 STRADA PPA2 ACYP1 CASKIN1 ZNF598 ALAS1 CPE SP2 KCNQ2 PANK4 NCAM1 BICRA TMEM223 DVL1 MAP7D1 ADGRB2 HEXA UQCC5 DPYSL2 CIMAP1B CCDC82 RAB38 ROGDI UNK NOL10 VCF1 RNF112 KMT5C ACADM ARHGEF12 KLC1 RASGRP2 QDPR MFAP2 PCDHGA9 CUL3 OSBPL10 PPFIA3 PSMC3IP SLC38A12 RNF207 TATDN2 FOXJ3 FEZ1 LPIN1 FXR2 RNF115 SLC5A6 DCXR GPR78 ASTN2 NRDC ZFP1 MKNK2 KIF5A ASB16 NFATC2 REXO1 POLD3 TMEM63A YLPM1 SAFB ARHGAP27 MAST1 TENM2 CDAN1 DBF4B ZBTB17 MAZ KIF18B HEXIM1 CENPS-CORT DUS3L EIF3B PDE9A KLHL17 RNF123 CNNM2 NARS2 ALDH4A1 ELOA FAM161B MYBBP1A OBSCN PIN1 DBNDD1 KLHL42 OGG1 FKRP FAM193B USP28 EXD2 SLC18A1 KDM4B PPME1 NKIRAS1 TMC8 CRMP1 ERCC6 NDUFB7 FNBP1 SACM1L EMC1 ZBTB48 PPP6R1 ZBTB40 FXYD5 TRAF7 HNRNPK SLC66A1 NUP85 MKI67 CHD5 INPPL1 TNFRSF25 LMNB2 USF2 HIC1 CLBA1 TRIM45 CFAP157 TUBG2 SEMA6B CYP2C8 KPTN ATP13A1 SNAPC4 SYNE2 EBNA1BP2 GIT2 ATXN2L AHNAK2 ACHE RBM5 ADGRL1 ARMC5 APC2 BEGAIN SNAP91 AKAP6 CDT1 PIGP PSMD3 TMEM132A CLSTN1 NRDE2 TECPR1 RPAP2 GALNS QTGAL ALG9 GIMAP8 PLXNA2 FADS3 LTBP3 AP5Z1 PLCD3 SARM1 ACAT2 ZPR1 RCCD1 DCHS1 NOP14 TLNRD1 PRKAR2B MOAP1 USP33 R3HCC1L DDAH1 BBS5 ANAPC2 FAM168A EFCAB7 ARHGEF28 ZNF445 ERCC1 CEP170B PKN1 CCDC51 GALNT8 MUTYH ARPC4-TTLL3 CELSR2 ITSN1 PCDHGA11 NT5C MAD2L2 DAP APLP2 ANKS6 MAP4K4 PDCD6IP KDM4C FBLN2 DENND6B ANKRD13D MIPEP TRIM28 UBE2Z FLNC EAF1 CNTROB DICER1 MKRN2 PLEKHH1 MTFR1L OMA1 CADM1 EXOC7 ZNF606 IDUA TNRC18 ZNF503 PER3 ARHGAP32 SAMD11 CD37 PCLO SNF8 SIAE IST1 ASB13 TMEM175 SLC35G2 GRIN3B GLB1L2 EPB41 KRT19 MON1A PPP2R2C UBE4B FBXO2 CSF1 ANKRD52 CERS5 RPAIN AKAP3 BMP8B PLEKHM2 GPBP1L1 CDC42BPB NKTR CEP250 MRPL27 ZFHX4 SLC25A10 HID1 ZFYVE26 PCDHB5 POMGNT2 CCDC174 XRCC3 REP15 XPC CCDC71 DCP1A HPCAL4 SREBF1 NUMA1 ZBTB49 SLC25A46 CDON TNS2 MPP3 DRD2 TSEN54 TH OGFR LCORL DDX5 TRAPPC4 DAB2IP MAP6 ATM ZNF202 ZNF839 ZNF595 CSRNP1 LTO1 ADAMTS10 RERE MIB2 SH3BP2 PGM2L1 NUP188 RPTOR MTMR2 KIAA0408 FUS MZF1 DDIAS ABHD14A-ACY1 IGF1R RNF157 RPSA PRODH MED24 SGSM2 SRP68 SCN3B SSU72 GINS2 JAKMIP3 MMEL1 RAB35 SLC3A1 ZNF135 ZER1 GLRX5 HSF1 KIF1A OGFOD3 FCHO1 RECQL5 B4GALNT1 HSP90AA1 BACE1 REX1BD PEX14 IFI27L1 PABPC4 PANX1 NPAT CHTF18 IPO9 HAAO SPAG9 ZFYVE21 TSPYL5 SCFD1 STPG1 PPP4R3A PTPN23 GALNT16 LHPP STK25 WFS1 NAB2 LAMA5 NYAP1 ZNHIT3 ALG8 C20orf96 NLRX1 ZC3H4 CENATAC DEAF1 OPRL1 PLXNB1 DNAH1 UNC13D EXO5 SARDH GPATCH2L EPCAM KIFC2 GNL3 SNPH FBXO42 OGDHL ZNF568 ITGB3BP TUBB3 SCNN1D GNAL SBF1 TASOR WDR25 DBR1 VILL JAG2 RNFT2 AMPD2 SH3BP1 SPEN ARAP1 CDR2L GOSR2 HMG20B PPP1R16A GPS2 PPP1R13B CEP57 SLC38A10 KHNYN SIK3 DEF8 TOP1 DPAGT1 RASSF7 DCAF10 ABCD4 COL4A1 CHD3 USP24 LTBP4 TEPSIN OBSL1 PRR12 KIF26A SUN1 PRRT3 GAK THOP1 MTNAP1 ZNF219 JPH4 CELF3 USP36 TSC2 COG1 GLG1 RPS6KL1 CAPN7 TMEM218 ZKSCAN7 TRNAU1AP SNX15 PINK1 PTDSS2 HNRNPUL2 PDLIM4 ICE1 MINDY3 ECI1 FAM222A AP2A1 EXOSC10 THAP3

Column: 13059_2022_2640_MOESM2_ESM.xlsx-Table_S8-gene_name
Genes (777): MAP7D1 SLC1A5 CEP250 PKN1 KIF1B HSP90AA1 RCCD1 SPAG9 NAB2 CADM1 PLXNA2 RNF126 SAFB TUBB4A ZNF568 RNF26 OGFR ACAD8 RUVBL1 PPFIA3 MOAP1 PLXNB1 RDH14 SLC30A9 TMC8 RFC1 PNPLA2 NEURL1 ZNF696 CHTF18 NUMA1 ZNF593 SPPL2B UBE4B PTPRH C2CD3 CORT SZT2 NT5DC2 LTBP4 MYCBPAP SYNJ1 ZZEF1 ABCC8 PHF2 SPOUT1 C20orf96 PINK1 ZNF74 OMA1 NDUFC2-KCTD14 SLC3A2 ST3GAL4 RNF207 PLEKHM2 NOP56 INPPL1 FXR2 SLC38A10 PPP6R1 MEIS1 USF2 SRP14 AFMID YLPM1 ABCA3 HPCAL4 ZBTB49 RAF1 KIF5A NCAPD3 ZNF205 SNPH JAG2 NUP85 SLC5A6 CZIB ZC3H4 ARHGAP32 TMEM223 MELTF MED17 ANKRD13D FANCD2 KIF1A CNRIP1 PATJ CDON PRDM2 DMAC2L ENKD1 AP2A1 MRPL27 CLSTN1 RALGDS ROGDI ZBTB40 ARHGEF12 CALCOCO1 HID1 PRRT3 KCNQ2 USP28 PTPN21 SGSM2 MKNK2 NKTR KLHL17 TRIM28 TCIRG1 MEGF8 DSE ACADM PLEKHG2 PDE2A TSPYL4 PIP5K1C ZSCAN18 SLIT2 PRDM10 SPEG CRAMP1 FDXR B4GALNT1 ACVR2B AKAP1 CHORDC1 CDAN1 DPH2 DPYSL2 ZNF502 KIAA0753 EBNA1BP2 LRRC47 SBF1 CNTROB SNF8 YME1L1 TMEM43 MLX PREPL RPS6KL1 HAAO CDT1 PCNT INTS11 PANX1 RLF RAB6B CMSS1 BAHCC1 EEIG1 WDR86 SMUG1 CASKIN1 THAP3 ANKRD52 MTOR GSTP1 NOP14 PHOX2B HIKESHI MAN1B1 ZNF503 TDP1 EPN1 HINFP CCDC34 PER3 CASZ1 ATP13A2 ZNF662 MTNAP1 PPP4R3A SNX18 DTYMK OPRL1 NRDC ZNF133 JAKMIP3 ZER1 IFI27L1 TECPR1 IST1 PIM3 COL4A1 MRPL21 DCXR GIT2 ZNHIT3 SIRT6 MAD2L2 MYO16 NOL10 HIC1 POMGNT2 RAB38 CCNL2 SP2 KMT2D ZNF595 ACE DDOST MAP7 ASPSCR1 MLH3 HIPK2 UQCC5 PLEKHH1 THAP4 RPSA SRP68 PHLDB1 ZNF350 PDXK TRIM58 MORN4 MKI67 VPS26B KIAA0319L RABGGTA PTPN23 FAM161B PRPF31 RNF112 HEXA ASB13 PNPLA6 CEP57 SSBP4 ELOA FUT8 EXO5 ASB6 PCNX4 PPP1R12A GPBP1L1 PRKAR2B ZNF584 ANKRD16 PXDN CCDC124 EIF1AD CLIP2 MUTYH SUN1 ZNF740 KMT5C DNM1 SRPRA RNF213 TEPSIN SACM1L TGFB1I1 TRPT1 C2CD2L RBM5 EVPL ACYP1 BUD13 QTGAL CD2BP2 CENPS-CORT GAK ASTN2 POLR3H TFAP2B DBR1 IRF2BPL FAM193B TUBG2 MEAF6 TRAF7 DNTTIP2 FOXJ3 EML5 DAP HYOU1 ILF3 NUP214 DMWD ZNF606 DBN1 TRAPPC4 DLAT STRADA TSPYL1 BACE1 MINDY3 ASB16 DNAJA4 SLC35G2 ARHGEF28 F11R USP4 AP5Z1 FEZ1 FBXO42 RPS6 FBXO46 PCDHB5 SREBF1 TIA1 MPND CHD5 SMAD2 CELF3 FCHO1 CDR2L PCGF1 ZNF512B SNX8 SETMAR PPP1R9B CCDC90B PPM1M SCRN2 ADGRL1 PGM2L1 CCDC174 ATP13A1 TSPOAP1 PELP1 ATM ZGPAT APLP2 EMC1 GIMAP8 GALNS UAP1L1 WDR25 DDX24 IGF1R RAB35 NASP JAGN1 HGS SGTA TMEM86B TEX2 THOP1 MAZ DCAF4 MZF1 FUS COG1 FOXK2 XRCC3 PPME1 PDLIM4 MIER2 FAAP100 SCN3B ATAT1 ACHE ALG9 NOC2L TRABD CDHR1 CFAP68 CHGA NUP188 MACROD1 CHPF STARD3 RXRB ISYNA1 SPIRE2 FKBP4 SALL2 ZNF219 RNFT2 USP19 SMG6 CELSR2 TNRC18 TMEM218 ADSS1 KRT19 FKRP RPL22 FXYD5 CAMSAP3 FADS3 TBX2 P3H4 LMNB2 DCHS1 CDCA4 ME3 TSC2 ZNF518B POLE HECTD3 HSF1 ACAP3 HDHD2 PUS3 INPP5E FLNC CWF19L2 CDC42BPB SF3A2 PFKL MAP3K10 TENM4 PAFAH1B1 GATA2 TASOR FAM222A GCDH GPATCH2L GPC1 CLASP2 ADGRB2 ZPR1 DNHD1 HES4 LAMA5 NRXN2 CCDC17 PSMD3 EPB41 CHD3 ARHGEF10L NYAP1 CSF1 RIMBP2 ZNF445 CDK5RAP2 TMEM175 PIGP REXO1 SETD3 ARFRP1 NGRN ZNF44 GLG1 NPLOC4 CPZ FBF1 TIMM44 NPHP4 ZFHX4 XYLT2 WNK2 EEFSEC GLB1L2 NPAT GNAL NDUFS7 TATDN2 RNF115 CAMTA1 DCAF10 GPN2 JKAMP TPPP PEX14 DRD2 TLNRD1 LTO1 GATD3 DYNC2I2 LIME1 SLC39A7 NELFA GPR153 VRK1 PACS2 NSD2 ZFP1 RNF123 KDM4B POLD3 PIGQ C3orf38 ZNF536 TRIM45 PDCD6IP SLC75A1 MAPK8IP2 PABPC4 VPS9D1 UNK AKT1 DAB1 GSTZ1 HTT TUSC1 ERCC6 SYNPO HSD17B1 PPP1R12C PCDHGA11 HSPA4 SLC37A4 RNF157 AFAP1 CINP PCDHGA9 NEURL4 APC2 BICDL1 SENP6 PIN1 DPP6 BEGAIN PTS C19orf53 UNC13D AKAP6 TAF1D POLR1G LMTK1 ABHD14A-ACY1 MINK1 KIFC2 ZNF554 OGDHL RGS12 MPP3 NMT1 ZNF202 PSMC3IP ATG4B USP36 DNTTIP1 ODF2L TNFRSF25 RAB40B EHBP1L1 WFS1 NEK9 CDK3 CUL3 DEF8 LCORL FAM135B VWA5A CEP85 SCMH1 R3HCC1L ALAS1 MOK HNRNPK LHPP CEP131 BTBD6 LTBP3 NT5C GALNT16 RPAP2 YY1 PRXL2B XPC ZKSCAN7 NCAM1 ZNF239 UBE2Z DHDDS ABCD4 HMG20B KLC1 ZBTB48 CLBA1 NDUFC2 RPAIN NFRKB PIH1D1 FBXO2 BCL11A SYNE2 HOXD9 RPTOR CERS5 ZNF598 TH OBSCN DUS3L SETD9 PLEKHG5 TIMELESS CDK18 ZFYVE21 AXIN2 BOD1L1 NCKAP5L ITSN1 C11orf71 TBC1D17 TOP1 TMEM63A MTMR4 TRNAU1AP MON1A SLC25A10 TMEM25 GPS2 TAF10 SPNS2 CCDC71 ZC3H14 OGG1 DYNC2H1 SNRPC ZBTB17 KIAA0408 CHAF1A NFATC2 UBE2V1 SLC45A1 HMBS PDLIM3 ALG8 USP33 LPCAT4 WRAP73 TTC7B NUMBL MRPL38 TRAIP PTPRS CTTN MRPL20 CHUK PSMB6 SLC66A1 DYNC1H1 MYBBP1A MVD CCDC127 FANCA SNX15 WAPL PSMD8 NUP210 ERCC2 TSPYL5 MSI2 TAC1 CENATAC ATXN2L SPHK2 RTN1 PANK4 CRMP1 GPS1 SNAP91 ABCA5 AQP11 SAMD11 BEND5 DCP1A ALDH4A1 QDPR SPEN HYI ARHGEF40 ZNF414 FASN SCFD1 CEP170B KIF15 PGD PPA2 SLC36A4 EXOSC10 CIMAP1B KHNYN MXI1 ZFYVE26 KLHL42 TRIL ARAP1 FBLN2 SRP19 SETD2 ZC3H18 MMEL1 LSM14A NRDE2 PCLO MIPEP DTNB FANCI EXD2 TMEM132A PIAS4 EAF1 ZNF135 OSBPL7 MIB2 FNBP1L DVL1 PTGER3 KIF26A REX1BD AHNAK2 SCRIB MAPT ECI2 ZFYVE1 COCH PDIK1L KPTN ARID4A NDUFB7 OBSL1 RPUSD4 PHF14 MKRN2 KIF18B RECQL5 KCNH8 NGFR WDR6 MFAP2 ANKRD49 PITPNM1 SMYD2 PPP1R16A POMT2 USP24 NAT9 EGLN3 USP42 ZNF410 PBRM1 GRIK4 ZCCHC14 SLC8A2 ARID1B ATG9A NARS2 PHLDB3 DBF4B RASGRP2 SCAF1 FAM168A AHSA1 VPS11 FBXO5 DDAH1 RFNG SH3PXD2A SENP5 FOXRED1 DALRD3 PDE9A PLXNA1 LYSMD4 TANC2 DBH AGAP2 RERE OGFOD3 TBX3 RIMS3 IPO9 CACNA1B SH3BP2 EML1 DBNDD1 TENM2 EXOC7 FBXL16 CAND2 FNBP1 CCDC51 GRK4 ZNF276 NCAPG DNAJC11 UBALD1 EFCAB7 CNNM2
